Source: Rummagene, which extracts columns of genes from supplementary tables. Genes are given as human symbols even where the study used another organism, and not in the table's order.

Genes (669): AAR2, AARS1, ABCA13, ABCC12, ABCG1, ABI1, ABRACL, ACAT2, ACOT1, ACOT13, ACOT7, ACP1, ACTB, ACTG1, ACTN1, ACTN4, ACTR1A, ACTR2, ADH5, ADK, ADPRS, ADSL, AHNAK, AIDA, AIMP1, AIPL1, AK2, AKR1A1, ALB, ALCAM, ALDOA, ALYREF, ANGPTL2, ANXA2, ANXA3, ANXA5, ANXA6, AP2A2, AP4B1, APEH, API5, APLP2, APP, APPL2, APRT, ARHGDIA, ARIH1, ARL6IP5, ARPC5, ASAH1, ATIC, ATP5F1A, ATP5F1B, ATP6AP1, ATP6AP2, ATP6V1A, ATP6V1B2, ATP6V1E1, ATP6V1G2, B2M, B3GALNT1, B4GALT1, BCAS2, BICD1, BLOC1S2, BMP1, BNIP1, BPNT1, BRK1, BTF3L4, C20orf202, C3, C6orf132, CACHD1, CACYBP, CAD, CALR, CAMK1, CAP1, CAPN2, CAPNS1, CAPZA2, CAPZB, CARM1, CAV1, CCDC136, CCT2, CCT5, CCT6A, CD109, CD200R1, CD44, CDC37, CDC73, CDH13, CDH18, CDH2, CDK5RAP3, CDKN2AIP, CEP68, CFB, CFH, CFL1, CFL2, CIAO1, CIAO2A, CIAO2B, CLIC1, CLNS1A, CLSTN2, CLTC, CMBL, CMTM6, CNBP, CNDP2, CNN2, CNPY4, COL12A1, COL4A2, COMMD1, COMMD10, COPA, COPG1, COPS3, COPZ1, COTL1, COX5A, COX5B, CPA4, CPE, CRIM1, CRK, CRYZ, CST3, CSTB, CTNNA1, CTSB, CTSD, CXCL3, DARS1, DBN1, DCPS, DCTN3, DCTN5, DDAH1, DDX31, DKK3, DLG1, DLST, DNAAF1, DNAJB2, DNAJC9, DPCD, DPP3, DPP7, DPYSL2, DRG1, DSTN, DUT, DYNC1H1, ECHS1, ECM1, ECPAS, EEF1A1, EEF1E1, EEF2, EFEMP1, EFHD2, EHD1, EHD2, EIF1, EIF2S3, EIF3B, EIF3E, EIF3G, EIF3I, EIF3L, EIF3M, EIF4A3, EIF5AL1, ELAVL1, ELP6, ENO1, EPS15, ERH, ETF1, EVL, EWSR1, EXOC6B, EXOSC3, EXOSC4, EXOSC7, EXOSC9, FABP5, FAH, FAM20B, FARSA, FASN, FBN1, FBN2, FDPS, FERMT2, FILIP1L, FKBP10, FKBP1A, FKBP9, FLNA, FLNC, FN1, FTH1, FUBP1, FXN, FZD6, G3BP1, G6PD, GABPB1, GALNT2, GAN, GAPDH, GAPDHS, GBE1, GDF11, GDF6, GGPS1, GLRX, GLRX3, GLUD1, GMFB, GNG12, GNPTG, GOT1, GPHN, GPN1, GSN, GSTP1, GTF2A1, GTF2F1, GTF2I, GUK1, GUSB, H2AC20, H2BC21, HCFC1, HDDC2, HDDC3, HDLBP, HLA-B, HLA-F, HMCN1, HNRNPA1, HNRNPA2B1, HNRNPA3, HNRNPF, HNRNPH1, HNRNPH3, HNRNPK, HNRNPL, HNRNPM, HNRNPU, HOOK3, HS1BP3, HS3ST1, HSP90B1, HSPA5, HSPA8, HSPA9, HSPB1, HTRA1, IDE, IDH1, IFI35, IFT20, IGFBP3, IGFBP4, IGFBP7, IGSF8, IL6, ILF3, ILK, IMMT, IMPA1, INHBA, IPO4, IQGAP1, IRF2BP2, IST1, ITM2C, ITSN1, JUP, KARS1, KCNH2, KDM3B, KHSRP, KIF2A, KITLG, KPNA3, KPNB1, KRT18, KRT6B, KRT74, KRT8, L3HYPDH, LAMA4, LAMA5, LAMB1, LAMC1, LAMTOR1, LAMTOR4, LAMTOR5, LDHA, LGALS1, LGALS3BP, LIMS1, LIN7C, LMAN1, LMNA, LMNB2, LOX, LOXL1, LRP11, LRP12, LRP5, LRRC17, LRRFIP1, LRTM3, LSM5, LTBP4, LUC7L3, LYPLA2, LYPLAL1, MACF1, MAGOH, MAGOHB, MAN1A1, MAN2B1, MANBA, MANF, MANSC1, MAP1B, MAP4, MAPK1, MAPK3, MAPRE1, MAPRE3, MARCHF11, MCCC2, MCM3, MCM6, MDN1, ME1, MECP2, MECR, MED22, MEGF6, MIF, MINPP1, MIX23, MMP14, MMP2, MOB4, MOCS2, MON2, MPDU1, MPRIP, MSN, MTMR9, MVP, MXRA8, MYH9, MYL6, MYL9, MYLK, MYO1C, NACA, NAGK, NAGLU, NAMPT, NAP1L1, NAPA, NASP, NDFIP1, NDUFV2, NECAP2, NEDD4, NEGR1, NEO1, NHERF1, NHP2, NLGN1, NNMT, NOP10, NPM1, NPM3, NR2C2AP, NUBP1, NUCB2, NUMA1, NUP160, OGA, OLFML2A, OLFML3, OPCML, OR2AK2, OSBP, OTUB1, OXR1, OXSR1, P4HB, PA2G4, PABPC3, PABPN1, PAFAH1B2, PAFAH1B3, PAICS, PAK2, PALMD, PAM, PARP1, PARVA, PCBP2, PCDH10, PCDHB14, PCDHGB7, PCDHGC3, PCMT1, PDIA3, PDIA6, PDLIM1, PDLIM5, PFDN1, PFKL, PFN1, PGK1, PGM2, PGM3, PHB2, PHPT1, PKLR, PKM, PLA2R1, PLCB3, PLD3, PLEC, PLIN3, PLS3, PLTP, POGLUT3, POTEF, PPA2, PPCS, PPIA, PPP1CA, PPP1CB, PPP1CC, PPP1R14B, PPP2R1B, PRDX1, PRDX6, PREP, PREPL, PRMT5, PRP4K, PRPF19, PSAP, PSMA3, PSMB2, PSMC3, PSMC4, PSMD1, PSMD11, PSMD4, PSMD5, PSME1, PSME2, PSMF1, PSMG1, PTBP1, PTCHD3, PTK7, PTRHD1, PTX3, PXDN, PYGB, PYGL, QDPR, QSOX1, RAB12, RAB21, RAB32, RAB6A, RABIF, RAD23B, RARS1, RAVER1, RBBP4, RBBP7, RCN2, REXO2, RNASE4, RNH1, RNPEP, RPA1, RPE, RPL11, RPL13A, RPP30, RPS11, RPS12, RPS14, RPS20, RPS21, RPS24, RPS28, RPS3A, RPS6, RPSA, RRP12, RSL1D1, RTN4, RWDD4, S100A11, SAE1, SCFD1, SCYL2, SDC4, SDF4, SEC13, SEC23A, SEC23B, SEC31A, SENP8, SEPTIN7, SEPTIN9, SERPINE1, SERPINE2, SERPINI1, SERTM1, SET, SF3A3, SF3B4, SFPQ, SFRP1, SFXN2, SHFL, SIRPA, SLC25A11, SLTM, SNAPIN, SND1, SNED1, SNRPD2, SNRPG, SNX12, SNX5, SORBS1, SORD, SPOCK1, SPR, SPTAN1, SPTBN1, SRI, SRP14, SRP68, SSB, SSBP1, SSC5D, SSRP1, STARD5, STC1, STC2, STX10, STX7, SUGT1, SUMF1, SUMF2, SUPT16H, SURF4, SYNCRIP, TAGLN, TAGLN2, TALDO1, TARS1, TBL1XR1, TFPI, TFPI2, TGFB1, TGFB2, TGFBI, TGM2, THBS1, THBS3, THOP1, THSD4, THUMPD1, THY1, TIAL1, TIMP1, TIMP2, TKT, TLN1, TMED4, TMEM132A, TMEM47, TMEM59, TNC, TNFRSF12A, TOM1, TOM1L2, TPI1, TPM1, TPM4, TPP1, TPR, TRIM28, TRIM32, TRIP11, TRIP6, TTYH3, TUBA1A, TUBAL3, TUBB2A, TUBB4B, TWF1, TWF2, TXN2, TXNL1, TXNRD1, U2AF2, UBA1, UBE2G1, UBE2V2, UBFD1, UBL5, UBQLN1, UBXN1, UCHL1, UGP2, UNC119B, UNC45A, UPP1, USP11, USP15, USP5, UTRN, VAPB, VASP, VAT1, VCL, VCP, VEGFB, VEGFC, VILL, VIM, VPS13C, WDR13, WDR37, WDR5, WDR82, WNT5B, XPO1, XRCC5, YWHAB, YWHAE, YWHAQ, YWHAZ, ZFR, ZMYM2, ZNF358, ZYX
Column: mmc2.xlsx-Proteins-Unnamed_3
Caption: Supplemental File S2

Genes (1553): AARS1, AARS2, ABCA5, ABCD3, ABCE1, ABCF1, ABHD14B, ABI1, ABI2, ABLIM3, ABRACL, ACAA1, ACADVL, ACAT1, ACAT2, ACBD3, ACIN1, ACLY, ACO1, ACO2, ACOT2, ACP1, ACSF2, ACTA1, ACTA2, ACTB, ACTBL2, ACTC1, ACTG1, ACTG2, ACTL6A, ACTL9, ACTN1, ACTN4, ACTR1A, ACTR2, ACTR3, ACYP2, ADD1, ADH5, ADK, ADPRS, ADRM1, ADSL, AFAP1, AGER, AHCY, AHCYL1, AHNAK, AHNAK2, AHSA1, AIFM1, AIMP1, AIP, AK2, AKR1A1, AKR1B1, AKR1C4, AKR7A2, AKT1S1, ALAD, ALB, ALCAM, ALDH16A1, ALDH18A1, ALDH1A3, ALDH1B1, ALDH7A1, ALDH9A1, ALDOA, ALDOB, ALDOC, ALYREF, ANAPC7, ANKRD24, ANP32A, ANXA1, ANXA11, ANXA2, ANXA3, ANXA4, ANXA5, ANXA6, ANXA7, AP1B1, AP1G1, AP1S2, AP2A1, AP2A2, AP2B1, AP2M1, AP3B1, APEH, APEX1, API5, APMAP, APOL2, APPL2, APRT, ARAP1, ARCN1, ARF1, ARF4, ARFGAP1, ARHGAP1, ARHGAP10, ARHGDIA, ARL6IP5, ARMCX1, ARPC1A, ARPC1B, ARPC2, ARPC3, ARPC4, ARPC5, ASAH1, ASCC2, ASPH, ATAD3A, ATE1, ATG4B, ATIC, ATL3, ATP13A1, ATP13A2, ATP1A1, ATP1B3, ATP2A2, ATP2B3, ATP2B4, ATP2C1, ATP5F1A, ATP5F1B, ATP5F1C, ATP5F1D, ATP5ME, ATP5MF, ATP5PB, ATP5PO, ATP6V1A, ATP6V1B2, ATP6V1D, ATP6V1E1, ATP6V1F, ATP6V1H, BAG2, BAX, BCAR1, BCAS2, BCAT1, BCL2L13, BID, BLOC1S2, BLVRA, BLVRB, BMP15, BSG, BTF3, BZW1, BZW2, C11orf68, C12orf57, C1QBP, C3orf38, CA2, CACYBP, CAD, CALD1, CALR, CALU, CAMK2D, CAND1, CAND2, CANX, CAP1, CAP2, CAPN1, CAPN2, CAPNS1, CAPRIN1, CAPZA1, CAPZA2, CAPZB, CARHSP1, CARM1, CARS1, CARS2, CASP3, CAST, CAT, CAV1, CCAR1, CCDC43, CCN2, CCT2, CCT3, CCT4, CCT5, CCT6A, CCT7, CCT8, CD151, CD276, CD44, CD59, CD63, CDC23, CDC37, CDC42, CDH13, CDH2, CDKN2A, CDKN2AIP, CERS2, CFL1, CFL2, CHCHD3, CHMP1A, CHMP4B, CHMP5, CHTOP, CIAO1, CIAO2B, CIRBP, CKAP4, CLIC1, CLIC4, CLNS1A, CLPP, CLPTM1, CLTC, CNDP2, CNIH4, CNN2, CNN3, CNOT12, CNP, CNPY2, COA3, COG3, COL12A1, COL1A1, COL24A1, COL4A1, COL4A2, COL8A1, COMMD10, COMT, COPA, COPB1, COPB2, COPE, COPG1, COPS2, COPS3, COPS4, COPS7A, COPS7B, COPS8, COPZ1, CORO1B, CORO1C, COTL1, COX4I1, COX6C, COXFA4, CPNE1, CPNE3, CPSF2, CPSF3, CREG1, CRK, CRTAP, CRYAB, CS, CSE1L, CSNK2A1, CSPG4, CSRP1, CSTB, CSTF2, CTBP2, CTLA4, CTNNA1, CTNNB1, CTNND1, CTPS1, CTSA, CTSB, CTSC, CTSD, CTTN, CUL4B, CUTA, CYB561D2, CYB5B, CYB5R3, CYBRD1, CYC1, CYCS, CYFIP1, CYRIB, DAD1, DAP3, DARS1, DAZAP1, DBN1, DBNL, DBT, DCBLD2, DCD, DCTN1, DCTN2, DCTN4, DDAH1, DDAH2, DDB1, DDOST, DDT, DDX1, DDX17, DDX19B, DDX39B, DDX3X, DDX5, DDX6, DECR1, DEK, DERA, DHCR24, DHX9, DISP2, DKK3, DLD, DLST, DNAJA2, DNAJA3, DNAJB1, DNAJB11, DNAJB2, DNAJB6, DNAJC10, DNAJC11, DNAJC7, DNAJC9, DNM1L, DOCK7, DOHH, DPCD, DPM3, DPP3, DPP7, DPYSL2, DPYSL3, DRG1, DSG2, DSP, DST, DSTN, DTD1, DTNB, DUSP3, DUT, DYNC1H1, DYNC1I2, DYNLL1, DYNLRB2, DYNLT1, DYSF, EBP, ECHDC1, ECHS1, ECI2, ECPAS, EDC4, EDIL3, EEF1A1, EEF1B2, EEF1D, EEF1E1, EEF1G, EEF2, EFCAB7, EFEMP1, EFHD2, EFTUD2, EHD1, EHD2, EHD4, EI24, EIF1, EIF1B, EIF2AK2, EIF2B4, EIF2B5, EIF2S1, EIF2S2, EIF2S3, EIF3A, EIF3B, EIF3CL, EIF3D, EIF3E, EIF3F, EIF3G, EIF3I, EIF3J, EIF3K, EIF3L, EIF3M, EIF4A1, EIF4A2, EIF4A3, EIF4B, EIF4G1, EIF4G2, EIF4H, EIF5, EIF5A, EIF5B, EIF6, ELAVL1, ELOVL1, EMC2, EMD, ENAH, ENO1, ENO2, ENO3, EPB41L2, EPHA2, EPHX1, EPRS1, EPS15, ERAP1, ERGIC1, ERH, ERLIN1, ERP29, ERP44, ESCO2, ESD, ESYT1, ETF1, ETFA, ETFB, ETHE1, EVA1A, EXOC5, EXOC6B, EXOSC3, EXOSC4, EXTL3, EZR, FABP5, FADD, FAF2, FAH, FAM114A1, FAP, FARSA, FARSB, FASN, FBLIM1, FBLL1, FBLN1, FBN1, FBN2, FCRL6, FDFT1, FDPS, FEN1, FERMT2, FH, FHL2, FHL3, FIS1, FKBP10, FKBP1A, FKBP2, FKBP8, FKBP9, FLII, FLNA, FLNB, FLNC, FLOT1, FLOT2, FMNL3, FMR1, FN1, FRS3, FSCN1, FTH1, FTL, FUBP1, FUBP3, FUS, FXR1, G3BP1, G3BP2, G6PD, GAA, GAK, GALNT2, GANAB, GAPDH, GART, GAS6, GBA1, GBE1, GBF1, GBP1, GBP6, GC, GDI1, GDI2, GEMIN2, GET3, GFAP, GFPT1, GFUS, GGCT, GIGYF2, GIPC1, GLB1, GLG1, GLIPR2, GLMN, GLRX3, GLUD1, GMFB, GMPS, GNA11, GNA13, GNAI2, GNAI3, GNAQ, GNAS, GNB1, GNB2, GNG12, GNS, GOLGA5, GORASP2, GOT1, GOT2, GPI, GPN1, GPNMB, GPRASP1, GRB2, GRHPR, GRSF1, GSDMD, GSN, GSPT1, GSS, GSTM3, GSTO1, GSTP1, GSTT2, GTF2F1, GTF2H1, GTF2I, GTF3C5, GUK1, H1-2, H1-5, H2AC1, H2AC6, H2AZ1, H2BC11, H2BC18, HADH, HADHA, HADHB, HBB, HCFC1, HDAC6, HDDC3, HDLBP, HEBP1, HEBP2, HECTD1, HEXB, HGS, HIF1AN, HIGD1A, HINT1, HINT2, HK1, HLA-A, HLA-B, HM13, HMGA1, HMGB1, HMGCS1, HNRNPA0, HNRNPA1, HNRNPA2B1, HNRNPA3, HNRNPC, HNRNPD, HNRNPF, HNRNPH1, HNRNPH2, HNRNPH3, HNRNPK, HNRNPL, HNRNPM, HNRNPR, HNRNPU, HNRNPUL1, HNRNPUL2, HPCAL1, HPRT1, HPX, HSD17B10, HSD17B4, HSDL1, HSP90AA1, HSP90AB1, HSP90B1, HSPA1L, HSPA4, HSPA5, HSPA8, HSPA9, HSPB1, HSPD1, HSPE1, HSPG2, HSPH1, HTRA1, HUWE1, HYOU1, IAH1, IARS1, IDH1, IDH2, IDH3A, IFI35, IFT57, IGBP1, IGF2BP2, IGFBP7, ILF2, ILF3, ILK, IMMT, IMPA1, IMPDH2, INF2, IPO4, IPO5, IPO7, IPO9, IQGAP1, IRGQ, ISG15, ISM2, ISOC2, ITGA11, ITGA3, ITGA5, ITGAV, ITGB1, ITGB5, ITPA, JPH3, JUP, KANK2, KARS1, KCNN4, KHDRBS1, KHSRP, KIAA2013, KIF5B, KPNA2, KPNA3, KPNA4, KPNB1, KRT1, KRT10, KRT14, KRT16, KRT17, KRT18, KRT2, KRT5, KRT6A, KRT6B, KRT74, KRT8, KRT81, KRT9, KTN1, LAMB1, LAMC1, LAMP1, LAMP2, LAMTOR4, LANCL1, LAP3, LARP1, LARS1, LASP1, LDHA, LDHB, LEMD2, LEMD3, LGALS1, LGALS3, LIG4, LIMS1, LMAN1, LMAN2, LMF2, LMNA, LMNB1, LMNB2, LMO7, LMOD1, LOXL2, LPCAT2, LPP, LRP1, LRPAP1, LRPPRC, LRRC47, LRRC59, LSM1, LSM12, LSM3, LSM5, LTA4H, LUC7L3, LUZP1, LXN, LYPLA2, LYPLAL1, LZTFL1, MACF1, MACROH2A1, MACROH2A2, MAGED2, MAGOH, MAGOHB, MAGT1, MAN2B1, MANBAL, MANF, MAP1B, MAP2K2, MAP4, MAPK1, MAPK3, MAPRE1, MAT2A, MATR3, MAVS, MBD1, MBOAT7, MBP, MBTPS1, MCCC2, MCM3, MCM6, MCM7, MDH1, MDH2, MDM2, ME3, MED13L, MEST, MFAP2, MFF, MFGE8, MGST3, MIF, MIX23, MLEC, MMP14, MMP2, MMS19, MOGS, MPST, MRC2, MRI1, MRPL23, MRPS27, MSN, MT-CO2, MTA1, MTAP, MTCH2, MTDH, MTHFD1, MTMR9, MTX2, MVK, MVP, MYEF2, MYH10, MYH9, MYL6, MYL9, MYLK, MYO1C, MYOF, NAA15, NACA, NAGK, NANS, NAP1L1, NAP1L4, NAPA, NARS1, NCBP2, NCEH1, NCLN, NCSTN, NDFIP1, NDUFA10, NDUFA12, NDUFA13, NDUFB11, NDUFB2, NDUFB4, NDUFB9, NDUFS1, NDUFS3, NDUFS8, NEB, NECAP2, NEDD4, NEK7, NF1, NFKB2, NHERF1, NIBAN2, NIPA1, NIPSNAP1, NIT1, NIT2, NME1, NNMT, NOB1, NONO, NOP56, NPEPPS, NPLOC4, NPM1, NPM3, NQO1, NRP1, NSDHL, NSF, NSFL1C, NSUN2, NT5C2, NT5DC2, NT5E, NUCB1, NUCLEOLIN, NUDC, NUDT21, NUMA1, NUP160, NUP93, NUTF2, NXT1, OAT, OLA1, OR14K1, OR6C1, OR7D4, OSBP, OSTC, OTUB1, OTUD6B, OTUD7A, OXSR1, P4HA1, P4HA2, P4HB, PA2G4, PABPC1, PABPN1, PAFAH1B2, PAFAH1B3, PAFAH2, PAICS, PAIP1, PAK2, PALLD, PAPSS1, PARK7, PARP1, PARP12, PARVA, PAWR, PBXIP1, PCBP1, PCBP2, PCMT1, PCNA, PCNT, PCYOX1, PCYT1B, PDCD11, PDCD6, PDCD6IP, PDGFRA, PDHB, PDIA3, PDIA4, PDIA6, PDLIM1, PDLIM2, PDLIM4, PDLIM5, PDLIM7, PDXK, PEA15, PEBP1, PEF1, PELP1, PEX11G, PFKL, PFKP, PFN1, PFN2, PGAM5, PGD, PGK1, PGLS, PGM1, PGM2, PGM2L1, PGM3, PGP, PGRMC1, PGRMC2, PHB1, PHB2, PHF5A, PHGDH, PHLDB1, PHPT1, PICALM, PIGS, PIN1, PIP4K2C, PKM, PLCB3, PLD3, PLEC, PLEKHA5, PLIN3, PLOD1, PLOD2, PLP2, PLS3, PML, PMM2, PMPCA, PMPCB, PNMA2, PNP, PNPO, POFUT2, POLDIP3, POLE3, POLR2H, POTEE, PPA1, PPA2, PPIA, PPIB, PPID, PPIH, PPM1F, PPME1, PPP1CA, PPP1CB, PPP1CC, PPP1R11, PPP1R12A, PPP1R13L, PPP1R18, PPP1R7, PPP1R9B, PPP2CB, PPP2R1A, PPP2R2A, PPP3CA, PPP4C, PPP6C, PRCP, PRDM10, PRDX1, PRDX2, PRDX3, PRDX4, PRDX5, PRDX6, PRKAA1, PRKAR1A, PRKAR2A, PRKCA, PRKCSH, PRKDC, PRMT5, PRP4K, PRPF19, PRPF8, PRPH, PRPS1, PRSS1, PSIP1, PSMA1, PSMA2, PSMA3, PSMA4, PSMA5, PSMA6, PSMA7, PSMB1, PSMB2, PSMB3, PSMB4, PSMB5, PSMB6, PSMB7, PSMB8, PSMB9, PSMC1, PSMC2, PSMC3, PSMC4, PSMC5, PSMC6, PSMD1, PSMD11, PSMD12, PSMD13, PSMD14, PSMD2, PSMD3, PSMD4, PSMD5, PSMD6, PSMD7, PSMD8, PSMD9, PSME1, PSME2, PSME3, PSMF1, PSMG1, PSPC1, PTBP1, PTDSS1, PTEN, PTGES3, PTK7, PTPN11, PTRHD1, PUF60, PURA, PXDN, PXN, PYCR1, PYGB, PYGL, QDPR, RAB10, RAB11B, RAB14, RAB1B, RAB21, RAB23, RAB2A, RAB35, RAB5A, RAB5C, RAB6A, RAB7A, RAC1, RAD23A, RAD23B, RAE1, RAI14, RALY, RAN, RANGAP1, RAP1B, RAP1GDS1, RARS1, RBBP4, RBBP7, RBM3, RBM4, RBMX, RBP1, RBX1, RCC1, RCC2, RCN1, RCN2, RDX, RECQL, RER1, REXO2, RFTN1, RHOA, RHOC, RIMOC1, RNF14, RNH1, RNPEP, RPA2, RPE, RPL10, RPL10A, RPL11, RPL12, RPL13, RPL13A, RPL14, RPL15, RPL18, RPL18A, RPL19, RPL21, RPL22, RPL22L1, RPL23, RPL23A, RPL24, RPL26, RPL27, RPL27A, RPL28, RPL29, RPL3, RPL30, RPL31, RPL34, RPL35, RPL35A, RPL36, RPL36A, RPL37, RPL38, RPL4, RPL5, RPL6, RPL7, RPL7A, RPL8, RPL9, RPLP0, RPLP1, RPLP2, RPN1, RPN2, RPP30, RPS10, RPS11, RPS12, RPS13, RPS14, RPS15, RPS15A, RPS16, RPS18, RPS19, RPS2, RPS20, RPS21, RPS23, RPS24, RPS25, RPS27, RPS27A, RPS28, RPS29, RPS3, RPS3A, RPS4X, RPS5, RPS6, RPS7, RPS8, RPS9, RPSA, RRAS, RRAS2, RRBP1, RRS1, RSL1D1, RSU1, RTN3, RTN4, RUVBL1, RUVBL2, RXFP1, S100A11, S100A13, S100A6, SAE1, SAFB, SAR1A, SBF2, SCAMP1, SCAMP2, SCAMP3, SCARB2, SCCPDH, SCFD1, SCN4A, SCRN1, SDCBP, SDF2, SDF4, SDHA, SDHB, SEC11A, SEC13, SEC22B, SEC23A, SEC23B, SEC24C, SEC24D, SEC31A, SEC61A1, SEC61B, SEC61G, SEMA3C, SEPTIN10, SEPTIN11, SEPTIN12, SEPTIN7, SEPTIN8, SEPTIN9, SERBP1, SERPINA3, SERPINB6, SERPINC1, SERPINE1, SERPINE2, SERPING1, SERPINH1, SET, SF1, SF3A2, SF3A3, SF3B1, SF3B2, SF3B3, SF3B4, SFPQ, SFRP1, SFXN1, SFXN3, SH3BGRL, SH3BGRL3, SH3GL1, SH3GLB1, SHMT2, SKP2, SLC16A3, SLC17A6, SLC25A1, SLC25A11, SLC25A13, SLC25A22, SLC25A24, SLC25A3, SLC25A4, SLC25A5, SLC25A6, SLC29A1, SLC2A1, SLC35B2, SLC35F2, SLC39A7, SLC3A2, SLC5A2, SLC75A1, SLIRP, SMAD4, SMAD9, SMARCC1, SMC3, SMC5, SMG5, SMG9, SMS, SMTN, SMU1, SNAPIN, SND1, SNRNP200, SNRNP70, SNRPA, SNRPA1, SNRPB, SNRPC, SNRPD1, SNRPD2, SNRPD3, SNRPE, SNRPF, SNTB1, SNUPN, SNW1, SNX1, SNX12, SNX17, SNX2, SNX3, SNX5, SNX6, SOD2, SORD, SPAG6, SPANXN3, SPARC, SPCS2, SPG21, SPR, SPTAN1, SPTBN1, SRGAP1, SRI, SRM, SRP14, SRP68, SRP72, SRRM2, SRRT, SRSF1, SRSF2, SRSF3, SRSF6, SRSF7, SSBP1, SSR1, SSR3, SSR4, SSRP1, ST13, STARD3NL, STARD9, STAT1, STAT2, STAT3, STAU1, STIP1, STMN1, STOML2, STRAP, STT3A, STT3B, STX10, STX12, STX7, STXBP1, SUGT1, SUMF2, SUN2, SUPT16H, SURF4, SYCP2, SYNC, SYNCRIP, TAB2, TAGAP, TAGLN, TAGLN2, TALDO1, TAPBP, TARDBP, TARS1, TAX1BP3, TBCB, TBL1XR1, TCEA1, TCP1, TECR, TFPI2, TFRC, TGFB1I1, TGM2, THBS1, THOP1, THRAP3, THY1, TIAL1, TJP1, TKT, TLN1, TM9SF2, TM9SF3, TMED1, TMED10, TMED2, TMED4, TMED9, TMEM106B, TMEM109, TMEM14C, TMEM231, TMEM33, TMEM43, TMEM50A, TMOD3, TMPO, TMX1, TMX3, TNC, TNPO1, TNS1, TNS3, TOM1, TOMM34, TOMM40, TOP1, TOPAZ1, TOPBP1, TOR1A, TOR1AIP1, TPD52L2, TPI1, TPM1, TPM2, TPM3, TPM4, TPP1, TPR, TPRKB, TPT1, TRA2A, TRA2B, TRAPPC3, TRIM28, TRIM32, TRIOBP, TRIP4, TRIP6, TRMT112, TSLIG3A, TSN, TSNAX, TSPO, TTN, TTR, TUBA1A, TUBA1C, TUBA4A, TUBB, TUBB2A, TUBB3, TUBB4A, TUBB4B, TUBB6, TUBG1, TUFM, TWF1, TWF2, TXN, TXNDC5, TXNL1, TXNRD1, U2AF2, UAP1, UBA1, UBA7, UBE2D3, UBE2K, UBE2L3, UBE2N, UBLCP1, UBQLN1, UBR5, UBXN1, UCHL1, UCHL3, UGDH, UGGT1, UGP2, UNC45A, UQCRC1, UQCRC2, UQCRFS1, UROD, USO1, USP10, USP11, USP14, USP5, USP9X, VAMP3, VAPB, VASP, VAT1, VCAN, VCL, VCP, VDAC1, VDAC2, VIM, VKORC1, VMA21, VPS18, VPS26A, VPS29, VPS35, VPS4B, VTA1, VTI1A, VTI1B, WARS1, WASF2, WDR1, WDR13, WDR77, XPO1, XPO7, XPOT, XRCC5, XRCC6, XTBD1, YARS1, YBX1, YIPF2, YKT6, YTHDF3, YWHAB, YWHAE, YWHAG, YWHAH, YWHAQ, YWHAZ, ZBTB7A, ZC3HAV1, ZMPSTE24, ZW10, ZYX
Column: mmc4.xlsx-Proteins-Unnamed_17
Caption: Supplemental File S4

Genes (180): ACTB, ACTN1, ACTN4, ACTR2, AGRN, AIDA, AK2, ANXA2, AP2A2, API5, APP, ARHGDIA, ARPC5, ASAH1, ATP5F1B, ATP6V1B2, B4GALT1, C3, C4A, CACHD1, CAPNS1, CAPZB, CD109, CDC37, CDH13, CDH2, CDK5RAP3, CFL1, CIAO2A, CLTC, COPA, CST3, CTNNA1, CTSB, CTSD, DARS1, DBN1, DLG1, DPYSL2, DSTN, DYNC1H1, ECM1, EEF1A1, EFEMP1, EFHD2, EHD2, EIF3B, EIF5AL1, ENO1, FAM20B, FBN2, FDPS, FKBP10, FKBP9, FLNA, FLNC, FN1, FUBP1, G3BP1, GALNT2, GAPDH, GAPDHS, GAS6, GNPTG, H3-3B, HLA-B, HNRNPA1, HNRNPA2B1, HNRNPA3, HNRNPH1, HNRNPM, HSPA1B, HSPA8, HSPA9, HSPB1, HTRA1, IDE, IGFBP3, IQGAP1, JUP, KARS1, KIF2A, KRT18, KRT8, LAMA4, LAMC1, LGALS1, LGALS3BP, LMNA, LMNB2, LOX, LOXL1, MAN1A1, MANBA, MAPRE1, MEGF6, MMP14, MMP2, MPRIP, MSN, MYH9, MYLK, NAP1L1, NEO1, NPM1, OLFML2A, OSBP, OTUB1, OXSR1, PCDHB14, PCDHGB7, PDIA6, PDLIM5, PKM, PLD3, PLEC, PLIN3, POTEF, PRDX1, PREPL, PSAP, PSMA1, PSMC4, PTBP1, PXDN, PYGB, QSOX1, RACK1, RAVER1, RMDN3, RNPEP, RPS12, RPS21, RPS6, RPSA, RSL1D1, SDC4, SEPTIN7, SERPINE1, SERPINI1, SET, SFRP1, SNX12, SPOCK1, SPTAN1, SYNCRIP, TAGLN2, TALDO1, TFPI2, TGFB2, TGFBI, TGM2, THBS1, THOP1, TKT, TLN1, TMEM67, TNC, TOMM70, TPI1, TPM1, TRIM28, TUBA1A, TUBB2A, TUBB4B, TWF1, TWF2, TXNRD1, U2AF2, UBA1, UBQLN1, UGP2, USP5, VAT1, VCL, VCP, VIM, WNT5B, XRCC5, YWHAB
Column: mmc1.xlsx-Sheet1-Unnamed_8
Caption: Supplemental File S1

Genes (456): A2M, ACAT2, ACOT1, ACTA1, ACTB, ACTBL2, ACTG1, ACTN1, ACTN2, ACTN4, ACTR2, ACTR3, ADAM15, ADAMTSL1, ADPRS, AIFM1, AK1, AK2, ALAD, ALB, ALCAM, ALDOA, ANP32A, ANP32B, ANXA1, ANXA2, ANXA5, ANXA6, AP2B1, APLP2, APP, ARHGAP1, ARHGDIA, ARPC2, ASAH1, ATP5F1B, ATP6AP1, ATP6V1A, ATP6V1B2, B2M, B4GALT1, BCAT1, BGN, BTD, C1R, C1S, C3, CAP1, CAPN1, CAPN2, CAPNS1, CAPZA2, CAPZB, CASP3, CCDC80, CCT2, CCT3, CCT5, CCT7, CCT8, CD109, CDC37, CFB, CFH, CFL1, CHI3L1, CHRDL1, CHST14, CLIC1, CLIC4, CLSTN1, CLSTN2, CLTC, CLU, CMPK1, CNN2, CNPY2, COL12A1, COL18A1, COL4A1, COL4A2, COPE, CORO1B, CORO1C, COTL1, CPE, CPQ, CRK, CSF1, CSPG4, CSRP1, CST3, CSTB, CTNNA1, CTNNB1, CTSA, CTSB, CTSC, CTSD, DAG1, DDAH2, DDT, DDX17, DDX39B, DHX9, DKK3, DLD, DPP7, DPYSL2, DPYSL3, DSTN, ECHS1, ECM1, EDIL3, EEF1A1, EEF1D, EEF1G, EEF2, EFEMP1, EFEMP2, EIF3B, EIF3CL, EIF3F, EIF4A1, EIF4A2, EIF5A, EIF6, ELAVL1, ENO1, ENO2, ENO3, ETFB, EXT1, EXT2, EZR, FABP5, FASN, FBLN1, FBN1, FBN2, FDPS, FH, FKBP1A, FLNA, FLNB, FLNC, FN1, FSCN1, FSTL1, FSTL3, FUBP1, G6PD, GALNT10, GALNT2, GANAB, GAPDH, GBE1, GDF6, GDI1, GDI2, GMFB, GNPTG, GNS, GOT1, GOT2, GPC1, GPI, GRN, GSN, GSS, GSTO1, GSTP1, H2AC20, H2AC25, H2AZ2, H2BC21, HEBP1, HEBP2, HEXA, HEXB, HINT1, HLA-A, HLA-B, HLA-C, HMGA2, HNRNPA1, HNRNPA2B1, HNRNPA3, HNRNPD, HNRNPF, HNRNPH1, HNRNPH3, HNRNPK, HNRNPL, HNRNPR, HSP90AA1, HSP90AB1, HSP90B1, HSPA13, HSPA4, HSPA5, HSPA8, HSPA9, HSPB1, HSPG2, HTRA1, IGF2R, IGFBP3, IGFBP7, IL6, ILF2, ILF3, INHBA, IQGAP1, ITGA3, ITGB1, ITM2B, KHSRP, KPNB1, KRT1, KRT10, KRT18, KRT2, KRT75, KRT8, KRT9, LAMA4, LAMA5, LAMB1, LAMB2, LAMC1, LDHA, LDHB, LDLR, LGALS1, LGALS3, LGALS3BP, LMNA, LMNB1, LMNB2, LOXL1, LRP1, LTA4H, LTBP1, LTBP2, LTBP3, LTBP4, MAN1A1, MAN2B2, MAPK1, MAT2A, MDH1, MDH2, MEGF6, MET, MFAP2, MIF, MINPP1, MMP14, MMP2, MRC2, MSN, MVP, MXRA8, MYH10, MYH9, MYL6, MYL9, MYOF, NEU1, NID2, NME1, NPM1, NPTX1, NRP1, NRP2, NT5E, NTM, NUCB1, NUCB2, NUCLEOLIN, NUMA1, OLA1, OTUB1, OXSR1, P4HB, PAFAH1B2, PAFAH1B3, PAM, PARK7, PCBP1, PCDH10, PCDH7, PCDHGA11, PCDHGC3, PCMT1, PDCD6IP, PDGFC, PDIA3, PDIA6, PDLIM1, PDLIM7, PEBP1, PFN1, PGD, PGK1, PGLS, PGM1, PHPT1, PITPNM2, PKM, PLD3, PLEC, PLIN3, PLOD1, PLOD3, PLS3, POTEF, PPIA, PPIB, PPP2R1A, PPT1, PRCP, PRDX1, PRDX2, PRDX3, PRDX5, PRDX6, PRKCSH, PRNP, PROS1, PSAP, PSMA1, PSMA6, PSMB5, PSME1, PSME2, PTBP1, PTK7, PTPRF, PTPRK, PTPRS, PTX3, PVR, PXDN, PYGB, QSOX1, RAB7A, RAC1, RAD23B, RARS1, RNH1, RNPEP, RPL12, RPL5, RPS16, RPS18, RPS21, RPS28, RPS3, RPSA, S100A16, SCG2, SDCBP, SDF4, SEC22B, SEC23A, SEMA3C, SEMA7A, SEPTIN9, SERPINB6, SERPINE1, SERPINE2, SET, SFPQ, SFRP1, SH3BGRL, SH3BGRL3, SLC2A1, SND1, SNED1, SNRPF, SNX12, SOD3, SPARC, SPOCK1, SPTAN1, SPTBN1, SRGN, SRI, SRPX, SRSF1, SSC5D, STC1, STC2, STIP1, SYNCRIP, TAGLN, TAGLN2, TALDO1, TARS1, TFPI, TGFB1, TGFB2, TGFBI, TGM2, THBS1, TIMP1, TIMP2, TKT, TLN1, TMEM132A, TNC, TPI1, TPM1, TPM3, TPM4, TPP1, TPT1, TRAP1, TSN, TUBA1B, TUBB, TUFM, TXNDC5, TXNL1, TXNRD1, UBA1, UBA52, UBE2K, UBE2L3, UBE2V2, UCHL1, UCHL3, USO1, USP14, USP5, VASN, VAT1, VCAN, VCL, VCP, VIM, VPS26A, WDR1, WNT5A, WNT5B, XRCC6, XRN2, YBX1, YWHAB, YWHAE, YWHAG, YWHAQ, YWHAZ, ZYX
Column: mmc3.xlsx-Proteins-Unnamed_6
Caption: Supplemental File S3

Paper: PMC10267602
